Paper: PMC5316383
Gene lists read by software from the paper's tables and supplementary files (Rummagene). Names were converted to human gene symbols, whatever the organism studied; row order is not kept.

Column: NIHMS802548-supplement-Table_S6.docx-0-Gene
Caption: with rare, loss-of-function and eight with splice variants were identified in eight known pharmacogenes (**Table S6**)
Genes (8): ANKK1, CFTR, CYP2C19, CYP2C9, CYP3A5, CYP4F2, SLCO1B1, TPMT
